Paper: PMC8259950
Source: Rummagene, which extracts columns of genes from supplementary tables. Genes are given as human symbols even where the study used another organism, and not in the table's order.

Column: fgene-12-610774.nxml--Humans
Caption: in Table 1, as depicted in Figure 2. The obtained results are presented in **Table 3**  Comparing the effects of the orthologous-gene expression changes on rheumatoid arthritis (RA) in humans and during the divergence of domestic and wild animals from their nearest common ancestorGeneESR2IL1R2IL9RNPYTGFB2F7CCR6CETPIL1BPDYNHBB
Genes (11): CCR6, CETP, ESR2, F7, HBB, IL1B, IL1R2, IL9R, NPY, PDYN, TGFB2
